Paper: PMC4747794
Source: Rummagene, which extracts columns of genes from supplementary tables. Genes are given as human symbols even where the study used another organism, and not in the table's order.

Column: v1.xml-Table_1-Gene
Genes (10): CGA, ESR1, ESRRG, FIG4, FSHR, HTR1B, HTR1E, LHCGR, LYST, VIP
